Paper: PMC3912171
Source: Rummagene, which extracts columns of genes from supplementary tables. Genes are given as human symbols even where the study used another organism, and not in the table's order.

Column: pone.0087977.pdf-1-Unnamed_2
Genes (5): HMGB1, IL2, IL6, NFKB1, TNF
